Paper: PMC9131284 (part 1 of 2)
Gene lists read by software from the paper's tables and supplementary files (Rummagene). Names were converted to human gene symbols, whatever the organism studied; row order is not kept.

Column: thnov12p3946s1.xlsx-Covid19_LOW_vs_NONE-Symbol
Caption: Supplementary table  Click here for additional data file
Genes (146): SERPING1, GCOM1, MBOAT2, GLIPR1, IRAG1, WNT5A, EXOC3L1, FBXO39, EMP1, TCN1, RPH3A, PAPSS2, C1QB, SULF2, CMPK2, CSTA, CCDC90B, SPINK5, MX1, OAS2, TMPRSS11E, IFITM3, NABP1, SUMF1, A2ML1, ZNF267, CALML3, RPTN, XAF1, PM20D2, BST2, CCDC194, CXCL12, ERI1, APOL3, KLHDC7B, TMPRSS11A, ICAM3, CXCL11, MAL, SLC61A1, PLBD1, LPCAT2, OAS3, SLC15A1, ELOVL6, NBDY, CCNH, IFIT2, GDPD3, ERN1, CDIPT, INPP5A, ZNF117, ECM1, OTOF, CXCL10, GRIP2, ADGRG6, KATNBL1, HPSE, TLR1, KLK13, MKNK1, PLAGL1, PERM1, SPSB3, IL1RAP, TAF13, IFIT1, HPGD, USP18, ADIRF, DDX60, RSAD2, SDR16C5, RUFY4, NDEL1, TAFA2, RNF222, TMEM71, TGFA, UBE2W, ABHD5, GCNT3, CREM, IFI44L, SLC9A6, DSC2, SCGB3A1, ZNF555, PTPRO, HSPB8, MUC13, SPRR3, HACD2, EPSTI1, C1QA, ERV3-1, SPINK7, IFNGR1, PLAAT2, SCEL, TGFB2, STN1, FITM2, ISG15, SPRR2A, C1QC, EPHB3, CYP2A6, CD2, SULT2B1, ERO1A, CD44, QTMAN, ADAMDEC1, VAT1, KRT13, PLVAP, TMPRSS11B, IFI6, MSR1, STK38L, HERC5, ECHDC3, IFIT3, PIM1, DOCK5, IFITM1, ANTXR2, TMPRSS11D, PI3, ITPRIP, SIGLEC1, IFI44, PRSS8, IFI27, HERC6, PTAFR, SERPINB13, KLK6, CEACAM7, PARP9, TIMP1, OASL

Column: thnov12p3946s1.xlsx-Covid19_LOW_vs_NONE-ENSEMBL; thnov12p3946s1.xlsx-Covid19_LOW_vs_NONE-Gene_stable_ID
Caption: Supplementary table  Click here for additional data file
Genes (146): PERM1, IFI44L, CXCL11, TMEM71, TLR1, GLIPR1, HERC6, C1QC, PTAFR, GCNT3, EXOC3L1, CALML3, IRAG1, LPCAT2, IFIT2, OAS2, ELOVL6, PRSS8, EPHB3, CYP2A6, ADIRF, PLAAT2, PI3, ERI1, STN1, ISG15, SDR16C5, OTOF, SPINK7, SULF2, KLHDC7B, OASL, PLAGL1, ICAM3, RPH3A, IFITM1, CMPK2, DSC2, PLVAP, UBE2W, C1QA, IFIT3, SPINK5, PTPRO, ZNF267, SERPINB13, SULT2B1, TMPRSS11E, NABP1, SCGB3A1, CD2, HPGD, ERO1A, MX1, ERV3-1, ERN1, HERC5, CDIPT, SLC15A1, IFI44, WNT5A, MARCHF1, DOCK5, KLK6, SPSB3, FBXO39, PM20D2, SLC61A1, TMPRSS11D, SPRR3, MBOAT2, INPP5A, SLC9A6, DDX60, TMPRSS11B, APOL3, CEACAM7, ITPRIP, ABHD5, MSR1, HPSE, CXCL12, IFI6, TIMP1, IFI27, PAPSS2, HSPB8, NBDY, TAFA2, SUMF1, RSAD2, ADAMDEC1, MAL, ZNF555, TMPRSS11A, TCN1, XAF1, PARP9, GRIP2, QTMAN, EMP1, TGFB2, IFIT1, CD44, ADGRG6, BST2, FITM2, ANTXR2, GCOM1, CXCL10, RUFY4, MUC13, RNF222, KLK13, SERPING1, CCDC90B, SCEL, KRT13, VAT1, CCNH, HACD2, CSTA, TGFA, IFITM3, SPRR2A, MKNK1, IL1RAP, IFNGR1, ECM1, GDPD3, USP18, CREM, PLBD1, RPTN, C1QB, EPSTI1, STK38L, PIM1, OAS3, TAF13, ECHDC3, SIGLEC1, NDEL1, A2ML1, CCDC194, KATNBL1

Column: thnov12p3946s1.xlsx-Covid19_MEDIUM_vs_NONE-Symbol
Caption: Supplementary table  Click here for additional data file
Genes (482): LAG3, LAMB1, GIMAP8, CMKLR1, ADGRE3, PKHD1L1, KCNJ16, GIMAP1, SH2D2A, RGPD2, DMBT1, CLCA2, LGALS9, ATP10A, MSR1, LTF, LSAMP, RGS1, GJB6, SAA1, TMEM253, CD93, SNAI2, TMEM255A, SLC11A1, CYP2A6, CMTM2, SBSN, CD1E, HAVCR2, PGM5, CHAD, CRISP3, PLEKHA4, SAMD9L, BPIFB2, DPP10, EIF2AK2, ISLR, SPINK5, SP100, PROS1, PAPSS2, CD84, ASPM, GBP1, CTSV, PIEZO2, CAMK4, IFIH1, GBP4, PLSCR1, ZBP1, SPRR1A, C1QB, PON3, TRPM3, ADGRG6, NCOR2, SAA2, TBX21, NLRC5, CERS3, IFIT2, OAS3, ARG1, NMI, TNFSF10, SP110, CLTRN, EMP1, PTGFR, LILRB1, PCDHGB4, GNRH1, BTNL8, KRT78, PCBP3, IL21R, PNMA8C, ADAMDEC1, PDGFC, VASH1, PAPPA, RNF213, MRC1, IL36R, IL36RN, PRSS27, SCGB3A1, MAL, IL22RA2, MGP, TRIM14, NOVA1, GAL3ST4, PTP4A3, PCDHB16, ELOVL4, KLHDC8A, OAS2, PRKD1, UBQLNL, ICAM3, SPRR3, RNF222, TMPRSS11E, CMPK2, OTOF, CLEC4A, MTHFS, MX1, DAAM2, CAV1, NDRG4, APOL6, OLFM4, RASGRP3, IFI35, SIGLEC1, AMOTL1, HBB, C1QC, IL1R2, FAP, SLC6A15, CSRNP3, CD207, COPZ2, CSGALNACT1, SPTBN5, IL4I1, HLA-F, GSTM3, IRF8, ANO4, DCLK1, GRAP2, MGAT3, MYZAP, FCRL1, FAM180A, GHR, SAMD9, APOL2, IRS4, GRIP2, PARP9, DDX60L, XAF1, HS6ST2, HOXA1, C5AR2, FAT4, SCN4B, MS4A7, UBE2L6, TLR7, MRLN, BMX, CYBRD1, CSF3, FCGR3A, CASS4, ADD2, ZDHHC15, CORIN, SMAD9, ADH6, PCDHGB3, GLS2, SLFN5, IFIT1, SDS, C3, PPM1K, CD80, FOLR3, APOL3, CD163, MAOB, LYVE1, CD2, TMPRSS11D, USP18, HPGD, TENM2, MSRB3, FMOD, MUC2, RTP4, SERPING1, CNTN1, TYMP, CD38, CLDN8, GFRA1, KLK6, FASLG, IFI27, C4BPA, MX2, TIMM10, LIPN, SULT2B1, NEXN, CPE, IFI6, TKTL1, INSYN1, CCL2, FOXN1, RMI2, PGLYRP3, DSC3, KLK13, ABI3, PGLYRP1, SLC26A5, CCR5, FBXO39, IFIT5, HLA-DRB1, PARP14, IVL, UBA7, CDCA2, ERMN, ZNFX1, CX3CL1, CYP7B1, HP, RIGI, PCDHA13, SCEL, GZMB, IFIT3, ADIRF, HERC6, HSH2D, APOBEC3F, WFDC6, GIMAP7, TMEM71, BTN3A3, HAS1, NR2E1, ECHDC3, EPSTI1, GIMAP6, PNLIPRP3, DIO2, IKZF3, MS4A6A, TMC3, CD1C, PHOSPHO1, RSAD2, GIMAP4, TEK, CLCN1, HES4, LILRB4, PNPT1, OASL, CYP26A1, FCER1A, DAPL1, S100A7, NT5C3A, VWDE, PSMB9, CNFN, TRIM21, ISG20, ESAM, COL1A1, TMPRSS11B, CDH11, ZBED2, NCOA7, TPH2, CYYR1, SLA2, FANCA, PLD4, DDX60, MEGF10, ZNF365, ZNF667, PML, NTNG2, HLA-DRB5, BST2, PARP10, PCDHGA11, PLEKHG4B, SLC16A12, S100A12, PANK1, ELN, IFI44L, NSG1, CRYAB, SPINK7, KLK7, SELP, GXYLT2, CDH13, KLHDC7B, CFB, APOE, GZMA, IDO1, CDSN, MUC21, GSTA4, CIMAP1B, PRRX1, AMPD2, GLYATL2, CLDN10, TASL, NTF3, SLC5A1, KL, SCO2, LCK, DUOXA2, LGR6, MOV10, EDIL3, THBD, CALML3, TAP1, FGD2, CEACAM7, ITK, C7orf25, CDHR1, ZNF660, KSR2, HERC5, HEPHL1, TFEC, RFLNB, ANOS1, KLK12, MME, SPATS2L, LRP1B, PDE1A, LGMN, RUFY4, GJA4, CCDC194, STAT1, FPGT-TNNI3K, PERM1, ECM1, AIF1L, GBP3, PTPRG, AGRN, GCOM1, IFITM3, NCCRP1, PCDHB15, VIL1, TZMP1, IRF7, CDH2, MAGEH1, PCDHGA10, CXCL9, FAM78A, UCHL1, WARS1, HELZ2, DDIT4L, TMEM140, SFTA2, TRIM31, CRNN, TRANK1, TNFSF13B, LCE3D, SMIM10L2A, SIRPB2, PCDHB9, CXCL10, PLAAT2, LY6E, CA4, RNASE6, SLC44A5, GAS1, ISG15, SLC16A2, OAS1, CCL24, SEC14L6, CSF1R, MUC13, PARP12, SHFL, DHX58, BCL2L14, C4A, BATF2, SCGB1A1, SLURP1, TCN1, CXCR6, SULT1E1, PKIA, GPM6B, SLC15A1, DCHS1, H1-1, SLC16A7, TMPRSS11A, BTN3A1, DSC2, NKG7, SPRR2A, STAT2, FPR3, PLVAP, ETV7, TMPRSS11F, DGAT2, ERV3-1, INKA2, TRIM5, APOL1, C1QA, CXCL11, LAP3, SLC24A3, DACT2, PTPRO, PATL2, EXOC3L1, PCDHB1, PI3, DTX3L, DCN, SPRR2G, C4B, CARD11, FAM216A, PCDHB3, IFITM1, ADGRB1, FOLR1, SPRR2E, IFI44, SMOC2, HBA2, IL2RB, LGALS3BP, SLCO2B1, LAMP3, CHRNA9, PRF1, MS4A4A, CLDN22, KPRP, A2ML1, FNDC4, ACKR3, FRMD3, CCL5, WNT5A, RPTN, TRIM22, APELA, MT2A, SPRR2D, ABCC9, GJB1

Column: thnov12p3946s1.xlsx-Covid19_MEDIUM_vs_NONE-ENSEMBL; thnov12p3946s1.xlsx-Covid19_MEDIUM_vs_NONE-Gene_stable_ID
Caption: Supplementary table  Click here for additional data file
Genes (483): STAT2, LCK, IFI6, ESAM, SELP, LILRB1, TMEM71, THBD, ANOS1, SLC16A7, CYP7B1, AMOTL1, CRNN, DTX3L, PLD4, SLC15A1, CHAD, CLDN22, RASGRP3, SLC26A5, GIMAP1, PNLIPRP3, PTPRO, FBXO39, CDSN, FOLR1, CD2, RPTN, SLC6A15, MGAT3, MUC13, CDH13, RGPD2, CLCA2, ERV3-1, ETV7, SCGB3A1, SULT1E1, TRIM14, GCOM1, MTHFS, CAV1, TMPRSS11A, MS4A7, CXCL9, HELZ2, FAM78A, C1QB, ADGRG6, UBA7, SCEL, HLA-DRB5, APELA, PCDHB3, HERC5, VASH1, H1-1, SERPING1, SPRR2E, RFLNB, RUFY4, GPM6B, IKZF3, RNF213, GRIP2, IFIT5, EPSTI1, ERMN, DPP10, EDIL3, A2ML1, SIRPB2, LAP3, BMX, CYP26A1, BTN3A1, LSAMP, CYYR1, PCDHB15, CCL2, MME, CIMAP1B, CXCL11, KLK7, NTF3, ZBP1, MUC2, C4B, KLK13, SPTBN5, DUOXA2, AGRN, GAL3ST4, NEXN, PDE1A, BPIFB2, SPRR3, APOBEC3F, CYP2A6, RNASE6, PON3, S100A12, HS6ST2, XAF1, ZNFX1, ISG20, CRYAB, LAG3, CALML3, PRF1, APOL3, SPINK5, SPINK7, CMKLR1, LYVE1, SMAD9, PANK1, HERC6, SNAI2, IL1R2, PDGFC, IFI44L, MAL, MOV10, CEACAM7, CSGALNACT1, PCDHB1, CD1E, SBSN, PLVAP, CNTNAP3C, PARP10, FOLR3, GBP1, TRIM5, MRC1, TMPRSS11F, ARG1, HBA2, OASL, PRRX1, CD80, SPRR2A, FMOD, SCO2, PCDHGB4, TNFSF10, GZMA, TRIM31, IFIT2, CCL24, ACKR3, FOXN1, PCDHB16, MGP, S100A7, FCER1A, MSR1, PSMB9, KLK12, CXCR6, BST2, WNT5A, UBQLNL, PHOSPHO1, APOL2, TMPRSS11D, USP18, DACT2, FAM180A, UCHL1, ADGRB1, CCL5, GSTA4, OAS1, FASLG, IL22RA2, KLHDC8A, SPATS2L, CD84, ZNF660, PRKD1, TMEM255A, ATP10A, GRAP2, NDRG4, IVL, CHRNA9, C1QA, PI3, AIF1L, IRF8, CD207, GLS2, IL4I1, PLEKHG4B, IFIH1, CMTM2, FANCA, SIGLEC1, PNMA8C, MRLN, GIMAP6, DMBT1, MSRB3, PLSCR1, CMPK2, RIGI, NMI, PCDHA13, RSAD2, PAPPA, DAAM2, ANO4, CDHR1, LY6E, PCDHGA11, ADD2, TIMM10, PLEKHA4, IDO1, FAT4, SLFN5, MUC21, HPGD, SLC11A1, CRISP3, CARD11, OLFM4, HBB, GNRH1, DSC2, TKTL1, TMC3, SPRR2D, SMOC2, LIPN, TRIM22, CD93, CNFN, SLC16A12, CX3CL1, PPM1K, COL1A1, HLA-F, SCGB1A1, HP, ZDHHC15, KSR2, MX2, CERS3, UBE2L6, SLC44A5, PCDHGB3, SLA2, RMI2, IRF7, RNF222, NCOA7, MEGF10, NKG7, SH2D2A, EMP1, IL2RB, TMPRSS11B, NSG1, PKHD1L1, MS4A4A, CYBRD1, TNFSF13B, SLC24A3, BATF2, CASS4, HAVCR2, SEC14L6, CLTRN, TFEC, FAP, GSTM3, C5AR2, KLK6, DDX60, HSH2D, IFITM3, APOL1, GXYLT2, ISLR, PARP9, BTNL8, IL36R, ABCC9, WARS1, DCN, FAM216A, GBP3, ZNF365, PRSS27, KLHDC7B, SPRR1A, PKIA, STAT1, NLRC5, ADIRF, C4BPA, KPRP, KRT78, GFRA1, EIF2AK2, CAMK4, PROS1, CCDC194, HAS1, LAMP3, CD163, TRIM21, APOE, TPH2, DCLK1, GAS1, APOL6, CLDN10, DGAT2, SCN4B, C1QC, SDS, KL, COPZ2, NT5C3A, GJA4, TLR7, IFI35, CDH11, CFB, ABI3, SHFL, DSC3, MT2A, HEPHL1, CCR5, LTF, CTSV, TCN1, EXOC3L1, MS4A6A, GBP4, NCCRP1, MX1, SLURP1, FGD2, NR2E1, PARP14, CD38, VIL1, LGALS9, IL21R, CXCL10, IFITM1, PATL2, IFI44, OTOF, C7orf25, PNPT1, SPRR2G, PIEZO2, ADGRE3, C3, OAS2, NTNG2, GHR, TRPM3, MYZAP, PGLYRP3, SAMD9, CLDN8, ITK, CNTN1, PERM1, GLYATL2, ELOVL4, GZMB, HLA-DRB1, PARP12, IFIT1, KCNJ16, CPE, CD1C, CSRNP3, C4A, OAS3, IRS4, ASPM, CDH2, DCHS1, DIO2, TMEM140, BCL2L14, SAMD9L, TASL, MARCHF1, FPR3, LILRB4, IL36RN, NOVA1, PML, TZMP1, DAPL1, PCDHGA10, GJB1, TRANK1, DDX60L, BTN3A3, FCGR3A, PGM5, ZBED2, IFIT3, SFTA2, LCE3D, CSF3, GIMAP4, CLEC4A, LGALS3BP, GJB6, FPGT-TNNI3K, INSYN1, LRP1B, ICAM3, SAA2, INKA2, RGS1, GIMAP8, GIMAP7, TMPRSS11E, SLCO2B1, TAP1, FRMD3, TEK, HOXA1, PTPRG, SLC5A1, FNDC4, PTGFR, CLCN1, ZNF667, CSF1R, CA4, VWDE, PLAAT2, DHX58, ISG15, PTP4A3, HES4, ECM1, SP110, TMEM253, SLC16A2, LGMN, SMIM10L2A, LGR6, AMPD2, MAOB, ELN, SULT2B1, CDCA2, ECHDC3, SAA1, WFDC6, ADH6, LAMB1, CORIN, TENM2, FCRL1, IFI27, PGLYRP1, RTP4, TYMP, TBX21, PCDHB9, ADAMDEC1, DDIT4L, MAGEH1, PAPSS2, PCBP3, SP100

Column: thnov12p3946s1.xlsx-Covid19_HIGH_vs_NONE-Symbol
Caption: Supplementary table  Click here for additional data file
Genes (667): PDCD1, CSF1R, PARP10, H2AC11, MX1, MYRFL, NOCT, SLFN5, IL7R, XRN1, UBA7, GPRIN3, ZC3HAV1, OR52K1, IFITM1, NMI, SHFL, ANK1, GIMAP5, SPOCD1, SAA2, VCAM1, GIMAP7, FAM20A, FBXO6, TAP2, TRANK1, MYH7, DBF4B, P2RY6, PSMB8, MNDA, TOR1B, ISG15, ZAP70, TMEM92, ZFPM2, TMEM255A, CARD16, SLAMF7, PML, USP18, SERPINB9, NTNG2, LRRC3, EBF4, RANGAP1, PDE1B, RRAD, UBQLNL, SLC16A4, PLEKHH1, AIF1L, CALML3, GZMH, SH2D2A, PLAAT2, TNFSF13, SPTBN5, ANGPTL1, SPRR3, DUOXA2, DDX60L, MUC15, CXCL9, FGD2, CD80, NFE2L3, HLA-DPA1, CCL3, TNFSF13B, SCEL, NOS2, GCH1, SIGLEC14, GBP4, FST, RAG1, IFI35, STAT4, C4A, ANKRD33B, TFEC, IL33, MS4A14, MUC13, CACNG8, TPX2, APOL1, FASLG, CD8A, ZNFX1, RIBC2, UAP1L1, PDGFB, IKZF3, HLA-DMB, CCNI2, PHOSPHO1, C2CD4B, PARP15, GFI1, KLRD1, GBP3, CRLF1, LGALS9, IRF9, OPTN, CSF1, SMPD3, NREP, LILRB4, BATF2, PLEKHN1, TNFSF10, CEP112, SECTM1, SLCO5A1, KCND1, EBI3, PTPRO, CNP, SEC16B, CARD11, ICOS, PTTG2, SLFN12L, GPR162, SPRY4, ELAVL4, MTHFD2, SP100, SYNPO2, SLCO2B1, STX19, LMO2, AXL, TMEM71, APOL4, C4B, NEXN, CD72, CFAP97D2, ECM1, KIF17, FXYD6, HERC5, RIGI, CX3CL1, LGMN, CD274, HLA-DMA, CD1D, SLC16A1, CXCL12, THEMIS, VASH1, MDK, CCDC194, MCUB, IRF8, MOCOS, HAVCR2, IRF7, SOCS1, RNASE6, HSH2D, GATA6, SLA2, MS4A4A, ETV5, SP140, ZCCHC2, SLC2A6, CPO, SLC8A2, RGS1, LAIR1, NRG2, S1PR2, CCL4, GIMAP4, SAMD9L, DMBT1, ZCWPW2, PRKCQ, SDSL, GMPR, SIGLEC1, FCN1, MAL, SULT2B1, CASP5, TMEM187, BRIP1, STAT1, LAMA1, C2orf66, HEXD, ADAP2, SLC15A3, STOML1, DUSP8, CYP21A2, ADA, PDLIM3, IL15, CYP24A1, SHISA5, SAA1, JADE2, UNC93B1, SP140L, SERPINE1, CCL2, HEATR9, GIMAP6, MCM10, NUDCD1, SKAP1, PERM1, CACNA1A, IFI16, MAFB, BNIP5, CD300E, RUNX3, STAG3, GJD3, TRIM21, IFI6, PARP12, FAM78A, CD8B, GAPT, BST2, RARRES1, RAET1E, PLEKHA4, IL2RA, MYO1G, MOB3C, ZNF132, GNB4, CD86, ACTA2, RGL1, MSR1, IFITM3, OAS2, H3C13, RPH3A, PLEKHO1, GBP1, OLFML2B, GNGT2, KRT39, NLRC5, IL2RB, DTX3L, CX3CR1, HMCN2, ETV7, SLC6A16, OR52H1, PSME2, GIMAP1, IL10RA, TRPV2, TBX1, TCIM, ZNF607, PRRX2, PPM1J, DDX60, TRIM69, GRAP2, ZNF620, ADPRH, C17orf67, STAP1, LIPG, GPR174, PCDHAC2, ATP2B3, CIMAP1B, SLC38A4, FANCA, OR52K2, SIM2, PAX3, CD40, MEIS3, ELOVL7, SAA4, PNPT1, KLRC1, TGM2, ADAR, EPOP, PSMB9, EIF2AK2, PCDH17, NUB1, NLRC3, HIVEP3, AIM2, CCN4, NAPA, DHX58, ASCL2, TASL, HLA-DOB, ZBTB32, UBE2L6, SPATA32, IRF5, FCGR1A, CD69, CCL8, M1AP, HSD17B14, FAM124A, OAS3, MMP13, KCNMB1, SPATS2L, HERC6, AGRN, LIFR, STARD8, TNIP3, CFB, MX2, GIMAP2, CSF3, HES4, HDAC9, E2F2, OAS1, APOBEC3A, IFNG, CCR7, CD74, SSTR2, CDC25B, ISG20, ZFYVE26, RELB, C1orf216, HELZ2, IL12RB2, MPP4, LY6E, ZBP1, IFI44L, ITK, WHRN, IKBKE, ENPP2, CHRNB1, PARP14, CXCL11, LILRB1, HELB, KLK12, MS4A7, C1QB, PYHIN1, IFI27, SUSD3, EGR4, GSDMB, APOBEC3B, SAMD9, IL15RA, WARS1, ACKR4, TLR7, BTN3A3, LYSMD2, PPM1K, GALM, RUFY4, AKAP7, CELSR3, RNASE1, CLDN3, IL21R, CMTR1, MGAT3, APOBEC3G, SERPING1, FXYD3, CYSLTR1, TRIM14, H2BC17, FPR3, MAPK8IP2, CR1L, BTN3A1, E2F5, GCNT1, HDX, ARHGAP44, IGFBP4, IFIT3, CXCL10, FAP, CAPN3, CCDC68, IFIT5, DEFB1, HIRA, HLA-DRB1, SRGAP2B, FCGR2C, ADAMDEC1, PLD4, AEN, CASP1, SLC1A3, RNASE2, BUB1, ATP10A, ENDOD1, P2RX7, NOS3, TRIM38, RIN2, CD96, CTXN1, HESX1, TMPRSS11F, TNFRSF25, HFE, IFIT2, ANO3, XAF1, CXCL13, TNFAIP6, SDS, TBX21, CDK18, MLKL, ACOD1, PLVAP, RIPK2, GDA, FBXO39, APOBEC3F, MS4A6A, TYMP, TIGIT, IL27, RORB, LGALS2, GPR82, RAB39A, ADAM19, SH2D1A, VAMP5, OTOF, TIMM10, CFH, BATF3, LAP3, IL4I1, SLAMF6, TMEM176A, P2RX5, ZC3HAV1L, FFAR3, NDC80, MT1M, IFI44, CD7, SIDT1, CCND1, CD163, TTC38, ACE2, ABI3, BTN3A2, ASPHD2, HAPLN3, EPSTI1, CMKLR1, PKD1L1, LAMP3, TRIM6, SAMHD1, PAX5, EXOC3L1, TLR3, POU2F3, IFIH1, DOK2, TMEM268, CIITA, TMPRSS3, KPTN, ZNF618, RASSF4, TMEM106A, TNF, A2ML1, BTC, PHF11, EXOC3L4, BRCA2, TIFAB, IRF4, SACK1D, IDO1, CMPK2, PARP11, NT5C3A, SCO2, GSDMC, PLA2G7, RNF213, ZNF442, IL6, GBP5, TRIM26, NKG7, KMO, SLC25A28, RTP4, MCOLN2, ANKFY1, CD84, UBQLN3, ABCD1, APOL6, RBCK1, LENG1, RAB43, CCR5, SBK1, PLEK2, NCOA7, CACNA1I, ATF5, TMPRSS11E, MOV10, ZNF366, TRIM31, CD2, BCL2L14, PARP9, RTL5, ADCY7, LPAR6, GPR183, C2CD4A, PLSCR1, IFIT1, KLHDC7B, SALL4, EHD2, PDCD1LG2, DRAP1, APOL2, GPR171, CASP10, ADD2, NUPR1, GAL3ST4, STIMATE, CCL4L2, TRAFD1, KCNA3, VSIG4, FFAR2, APOBEC3D, TRIM5, PATL2, SCIMP, CYP2J2, SPN, STARD5, MILR1, STAT2, APOL3, CSTA, CD38, ARMCX1, RBMS2, RBM11, SPOCK2, C1QA, RMI2, TENT5A, TMEM229B, ARID5A, PRF1, AMER1, RFLNB, PLCH1, COL16A1, SLFN12, GZMB, TDRD7, H1-6, HLA-F, GPR25, NOD1, CGAS, MYH3, OR51B5, SUCNR1, RASGRP3, BAK1, PLA2G4C, OLFML3, TRIM22, SP110, SLC38A5, CCL5, RBM43, ACHE, NCOR2, RSAD2, MT2A, GARIN1B, CH25H, CD200, CALHM6, TMEM176B, MASTL, C3, LIF, PIK3AP1, TAF4B, RHBDF2, LAG3, IL12A, GZMA, CD209, TAP1, TMEM140, IDO2, IL10, FCGR3A, MUC3A, C3orf52, CCR1, GRIP2, IL32, OIT3, OASL, GIMAP8, GNLY, RUBCN, C1QC, MICB, LGALS3BP, CHODL, ZNF684, PI4K2B, STARD4, SLAMF8, ARHGAP11B, DIP2C, FRMD3

Column: thnov12p3946s1.xlsx-Covid19_HIGH_vs_NONE-ENSEMBL; thnov12p3946s1.xlsx-Covid19_HIGH_vs_NONE-Gene_stable_ID
Caption: Supplementary table  Click here for additional data file
Genes (668): CD80, CYP21A2, MAL, HLA-DPA1, LRRC3, RASGRP3, CX3CR1, DMBT1, HMCN2, SEPTIN4, MOCOS, RELB, CD8B, CMTR1, DIP2C, CDK18, EXOC3L4, MT1M, FCGR3A, CTXN1, IFI44L, MLKL, CRLF1, ISG15, SYNPO2, SLC8A2, IL32, TRIM5, CEP112, RNF213, CD74, STOML1, IRF4, RARRES1, VCAM1, APOL3, TCIM, IFI44, KCNMB1, HELB, SERPINB9, HIRA, GPR82, DOK2, TAF4B, AEN, CALHM6, SCEL, TNFSF13, TASL, NUDCD1, CD72, SP100, FFAR2, A2ML1, SLFN12L, WHRN, HEXD, RUBCN, APOBEC3D, SP140L, SH2D2A, PIK3AP1, GCNT1, NOCT, SAA1, GIMAP7, CFAP97D2, GJD3, GPR25, IL10, SLC6A16, CFH, ZAP70, GMPR, TAP1, SAMD9, PLCH1, ACKR4, MOB3C, NRG2, CNP, IRF8, GRIP2, VSIG4, ADA, NKG7, SUSD3, GATA6, ICOS, PPM1J, AIM2, CD200, APOBEC3B, LOC728743, NTNG2, CD96, SLAMF6, PATL2, CHODL, MPP4, MILR1, UNC93B1, SP110, MGAT3, SLC38A5, ZFPM2, XAF1, TRPV2, TLR3, CCR7, HELZ2, SLC2A6, RBM11, HLA-DMA, RIGI, ZNF366, TMPRSS3, EBF4, CAPN3, AMER1, CD209, CR1L, SIGLEC1, CCDC68, SAA4, CCR5, SDSL, GIMAP2, LILRB4, H2AC11, KLRC1, PRKCQ, TLR7, SLC25A28, FXYD6, MTHFD2, GPR174, STX19, IL6, SPOCD1, RNASE1, ACTA2, SLA2, PCDHAC2, IFIT2, OIT3, TFEC, GZMA, HLA-DMB, IGFBP4, IL10RA, PSMB9, ANGPTL1, CXCL11, CD84, CD2, GZMH, SLC38A4, SERPINE1, KIF17, RORB, CXCL12, PDCD1, PHOSPHO1, H3C13, TOR1B, H1-6, MNDA, HERC5, PERM1, MARCHF1, C4A, C1QB, BRCA2, ASCL2, E2F5, C2orf66, NUPR1, PRRX2, PLEKHA4, ACE2, PARP14, CD8A, APOBEC3G, APOL6, TRIM26, GIMAP1, SLFN12, NT5C3A, GIMAP4, PAX3, IL15, SLAMF7, NCOA7, GNLY, OAS1, SPRR3, SSTR2, CELSR3, FAP, LYSMD2, C3orf52, TRIM14, PTTG2, MICB, GDA, NFE2L3, ADPRH, IL12A, TAP2, KMO, STARD8, SULT2B1, NLRC3, TMPRSS11F, MOV10, RBMS2, FBXO6, TNFSF13B, IL4I1, UAP1L1, CD38, LIFR, LPAR6, GBP1, E2F2, PARP12, PLEKHH1, LIF, FANCA, P2RX5, CMPK2, ENDOD1, CPO, UBE2L6, MX2, TNIP3, LENG1, HSH2D, HLA-DRB1, IL27, KLK12, SDS, TBX1, SLFN5, GSDMB, MUC13, AKAP7, SAA2, NMI, ETV7, SH2D1A, MAFB, NEXN, TMEM92, TRIM38, EIF2AK2, RBCK1, ARHGAP44, SLC1A3, PDCD1LG2, GALM, DDX60L, BTN3A2, DUSP8, HLA-F, GIMAP8, DHX58, SAMD9L, PDGFB, NUB1, KCND1, RGL1, TMEM106A, UBQLN3, NLRC5, H2BC6, CSTA, LY6E, KRT39, SOCS1, IFIH1, KCNA3, STIMATE, RANGAP1, RAB39A, RTP4, CCL2, ZNF620, RRAD, MYH7, CD7, RMI2, ZC3HAV1L, IRF7, CCDC194, BATF3, CASP1, POU2F3, HERC6, LAMP3, MYH3, ECM1, WARS1, IFIT3, CARD11, GSDMC, FFAR3, STAT4, PRF1, PKD1L1, LIPG, LAP3, CASP5, JADE2, TIFAB, TYMP, SHISA5, RIBC2, XRN1, GAL3ST4, LGALS2, TRANK1, STAG3, SIDT1, GAPT, CCL3, RGS1, CXCL10, TTC38, CCN4, TENT5A, PLEK2, IDO1, HDAC9, RHBDF2, SEC16B, ACOD1, APOL2, OLFML3, ZFYVE26, TMEM176A, CACNA1I, IRF9, RIPK2, MSR1, ABCD1, RUFY4, H2BC17, CALML3, ZNF684, APOL1, HESX1, TMEM255A, PLEKHN1, KLRD1, OTOF, FAM124A, ZBP1, CD300E, IFI27, TRIM22, GRAP2, ISG20, EXOC3L1, MYRFL, PARP11, CGAS, MUC3A, ATP2B3, ZNF607, ADAR, MASTL, ASPHD2, SIGLEC14, DDX60, IFNG, SLC16A4, P2RY6, BRIP1, ADAP2, PLAAT2, TRAFD1, ZCWPW2, UBQLNL, LGALS3BP, MCUB, STAT2, MS4A14, CSF1R, OAS2, MT2A, STARD5, TIGIT, KLHDC7B, CCL4, APOBEC3F, SBK1, ZC3HAV1, TMEM268, APOBEC3A, TMPRSS11E, VAMP5, TRIM69, GFI1, CACNA1A, CCL5, PARP9, PDE1B, DTX3L, TPX2, PNPT1, M1AP, MYO1G, CMKLR1, GNB4, FST, HAPLN3, CDC25B, ANKFY1, C17orf67, CXCL13, TRIM21, VASH1, MCM10, LAIR1, STARD4, ENPP2, CSF1, MAPK8IP2, BTC, C2CD4A, IL2RA, DBF4B, BNIP5, BUB1, IFI6, TRIM31, EHD2, SKAP1, SHFL, SLCO5A1, FRMD3, CIMAP1B, FPR3, IRF5, PSMB8, PLA2G4C, IL2RB, CD1D, ADCY7, EPOP, GBP3, OR52K1, OAS3, ARMCX1, FAM78A, P2RX7, ZCCHC2, TMEM187, NAPA, GPR171, ZNF442, MUC15, NDC80, MCOLN2, CCR1, IDO2, KPTN, FCN1, HEATR9, CCND1, RAB43, GPR183, SLC15A3, CD274, SCIMP, NOS3, C3, AGRN, LMO2, IFITM1, PLD4, FCGR1A, HDX, CIITA, SERPING1, PLSCR1, AIF1L, CD40, NOD1, ZNF618, PLVAP, ELAVL4, USP18, HAVCR2, SPATA32, ATP10A, CH25H, ITK, PHF11, CYSLTR1, ACHE, SIM2, MS4A7, RBM43, PLEKHO1, C4B, CASP10, EBI3, SLAMF8, RAG1, IL15RA, ADAM19, SPRY4, DUOXA2, BST2, PTPRO, SCO2, IKZF3, PYHIN1, OLFML2B, SPN, RFLNB, GARIN1B, SLCO2B1, IFIT5, PDLIM3, TIMM10, ANKRD33B, TBX21, SLC16A1, BTN3A1, IL33, FGD2, LILRB1, IL7R, GIMAP5, TNFAIP6, RIN2, GBP5, PSME2, PPM1K, OASL, RTL5, LAMA1, GPR162, OR52H1, DRAP1, OR51B5, CARD16, STAT1, PCDH17, CSF3, PI4K2B, MS4A4A, CCL8, SECTM1, SALL4, CXCL9, HSD17B14, ATF5, RNASE6, ETV5, RAET1E, TRIM6, NOS2, BATF2, CYP24A1, SP140, IFITM3, ADD2, IL12RB2, ZNFX1, OPTN, MMP13, OR52K2, C1orf216, BCL2L14, TNF, LGALS9, BTN3A3, IFI35, IFI16, BAK1, CHRNB1, ZNF132, GCH1, MX1, GBP4, RNASE2, SUCNR1, UBA7, NREP, CCL4L2, FASLG, TDRD7, MEIS3, TMEM140, C2CD4B, PARP15, RSAD2, ARID5A, COL16A1, IKBKE, FAM20A, GPRIN3, SMPD3, CLDN3, GNGT2, EPSTI1, IFIT1, HLA-DOB, ANK1, LOC124906010, MDK, FXYD3, ABI3, S1PR2, HES4, STAP1, CYP2J2, SPATS2L, TMEM71, PML, CFB, LGMN, HIVEP3, TNFSF10, SACK1D, THEMIS, FBXO39, SAMHD1, TGM2, C1QC, CD163, AXL, C1QA, CX3CL1, PLA2G7, PARP10, APOL4, TNFRSF25, SPTBN5, RASSF4, CCNI2, RUNX3, IL21R, GZMB, SPOCK2, TMEM176B, MS4A6A, CD86, ZBTB32, EGR4, TMEM229B, LAG3, PAX5, GIMAP6, RPH3A, ADAMDEC1, CACNG8, ANO3, CD69, DEFB1, ELOVL7, SRGAP2B
